Paper: PMC6769607
Gene lists read by software from the paper's tables and supplementary files (Rummagene). Names were converted to human gene symbols, whatever the organism studied; row order is not kept.

Column: nutrients-11-02075.nxml--Gene
Caption: the genomic location and methylation levels of the gene-associated DMRs can be found in **Table 4**  DMR descriptionACVR1CCACNG2CACNG8DAPK3DCCFLNBFZD2IGF1RIL1R1MAP3K5MSH3NCOA4NFATC2NTRK2RASGRP2RUNX1T1SKP2TAOK3TGFB2TRAF3WNT6ZBTB16FOXO1MAPK3MKNK2ACACBACOX3FADS2IRS2PHKBPPP1R3BSCD1
Genes (32): ACACB, ACOX3, ACVR1C, CACNG2, CACNG8, DAPK3, DCC, FADS2, FLNB, FOXO1, FZD2, IGF1R, IL1R1, IRS2, MAP3K5, MAPK3, MKNK2, MSH3, NCOA4, NFATC2, NTRK2, PHKB, PPP1R3B, RASGRP2, RUNX1T1, SCD, SKP2, TAOK3, TGFB2, TRAF3, WNT6, ZBTB16
